Paper: PMC8282673
Source: Rummagene, which extracts columns of genes from supplementary tables. Genes are given as human symbols even where the study used another organism, and not in the table's order.

Column: 41598_2021_Article_93855.nxml--Target
Caption: response genes was performed on RNA extracted from nasal turbinate of age matched female (**1**)  qPCR primer sequencesBACTRIL1βIL6CD3CCL2CCL5CXCL10IFN αIFNγISG15IRF1IRF4PKR
Genes (8): CXCL10, CCL5, IL6, EIF2AK2, CCL2, ISG15, IRF4, IRF1
